Source: Rummagene, which extracts columns of genes from supplementary tables. Genes are given as human symbols even where the study used another organism, and not in the table's order.

Genes (9): NANOG, SALL4, ZNF878, ESRRB, POU5F1, SOX2, GAPDH, KLF4, ZNF217
Column: IJD2022-6004350.nxml--Gene
Caption: quantification in a NanoDrop ND-1000 UV-Vis Spectrophotometer was done. After a cautious primer design (**Table 2**)  Primer design for Q-RTPCR (forward 5′-3 and reversed 5′-3′ sequences for molecular analysis)ZNF217ZNF878ESRRBSALL4KLF4SOX2NANOGOCT4CMYCGAPDH

Paper: PMC9810390
